Paper: PMC9635916
Source: Rummagene, which extracts columns of genes from supplementary tables. Genes are given as human symbols even where the study used another organism, and not in the table's order.

Column: jfda-30-03-331.nxml--Isoform
Caption: main human CYP isoforms known to be important for the oxidations of cardiovascular drugs (**Table 1**)  CVD drug substrates of human main hepatic CYPs and the nuclear receptor/factor involved in the regulation of CYP expressionCYP1A2CYP2C9CYP2C19CYP2D6CYP3A4
Genes (5): CYP1A2, CYP2C19, CYP2C9, CYP2D6, CYP3A4
